Paper: PMC10691136
Gene lists read by software from the paper's tables and supplementary files (Rummagene). Names were converted to human gene symbols, whatever the organism studied; row order is not kept.

Column: 12885_2023_Article_11563.nxml--IHC_antibody
Caption: sensitivity of representative antibodies in different CUP tumors was evaluated. As shown in Table **3**  Positive rates of targeted diagnostic antibodies in different types of CUP predicted to have a similar tissue origin and corresponding primary tumorGATA3MammaglobinGCDFP15SOX10TRPS1CK7CK20CDX2SATB2CK19NapsinATTF1SMAD4 lossPAX8WT1ERVimentin
Genes (11): CDX2, TRPS1, PIP, PAX8, SATB2, GATA3, SOX10, KRT7, TTF1, WT1, KRT19
